Paper: PMC8539835
Gene lists read by software from the paper's tables and supplementary files (Rummagene). Names were converted to human gene symbols, whatever the organism studied; row order is not kept.

Column: 13048_2021_886_MOESM5_ESM.xlsx-COV644_Reactome_Ola-Gene
Caption: including tyrosine kinase signaling, mitochondrial translation, NF-κB signaling and lipid metabolism (Fig. 4 A,B: STable**3**)  Additional file 5: STable3. Network results for L1000 datasets
Genes (827): GSK3B XRCC1 MCM3 NRG2 ANAPC4 PIK3R4 HMGCS1 LRRFIP1 NR3C1 HSP90AB1 CSF2RB PSMC4 UBE2L6 MAP1LC3A GTF2H3 CASK CLIP1 CEBPD RGS2 AURKB CASC3 CDC27 STAT5B FGF20 TERF2IP NRG3 CDC23 KIF2B ARHGEF2 ELAVL1 BUB3 XRCC3 STAP2 FPGS DDB2 CDK2 APEX1 FOXM1 RAC1 RPIA PPP2CB FGF19 NPLOC4 CDKN1A KDELR2 ANAPC7 CSF2RA POP4 MASTL CCND2 RHNO1 MLH1 INS ACLY CEP57 ZWINT LYPLA1 CTNND1 PSMD1 CDK1 RAD21 PGM1 CCNE2 IL3 KTN1 MBOAT7 MTERF3 SPC25 ZFP36 PSMB2 CDCA8 CDH1 PDIA5 ERCC5 AHCTF1 PDS5B PSMB6 PSMD12 CSNK1A1 FGF1 PSMA2 NFKBIE ATG3 ITGAE H3-4 ERO1A ICAM3 HMG20B SLC25A13 CBR1 ABI2 SUV39H1 SYNE2 RAC2 RAD18 KIF20A PPP2R1A FGFR3 KITLG PDPK1 POLA2 CCNB1 REL PSME2 ALDOC EGF MSH6 SLC5A6 RRP8 ERCC4 DFFA FZD1 EPHA1 EDEM1 NCK2 VAV3 SMC3 MEF2C BTRC NOC2L XBP1 CYFIP1 RAD1 PARP2 EIF5 RPA2 EPHB2 E2F4 CTTN INTS3 LAT2 BCL2L1 MDM2 ARPP19 CCND3 IL2RA SYNJ1 GAB1 EGFR NUP133 EFNA4 SKP2 PMF1 RBBP8 BID APP RFC5 PTPRK UVSSA KIF2C RPA1 EFNA5 MSH2 SOCS2 WASL POLD3 CSF2 PIP5K1B TNFRSF21 PMS2 UBC DSG2 DDB1 ORC2 INPP5J MCM2 HSP90AA1 GNAI2 COASY FGF7 AKT1 PLK1 HSPA14 WASF1 PRKACA RFC4 CDCA5 PTK6 WASF3 CLASP2 POLD2 PALB2 ZW10 ACD MNAT1 COG7 PSMB11 NUP93 HSPA4 PSMD7 RAD17 GNAS POLE PSMA4 PSMC3 TIMP2 RFNG KLHL21 GTF2H1 RANGAP1 SGO2 PIK3R1 TOP2A ST3GAL5 RMI2 BRK1 DVL1 RAB41 KL PPIE ARHGAP1 ERLIN2 GTF2E2 ITK TCEA1 HEATR1 ATP6V0B AURKA CDKN1B ESPL1 FGF17 AQR NCKAP1L EPHA8 TKT RALB MCM8 TRIB3 VEGFA PSME1 RAD51AP1 MRPL12 PSMA1 GRK2 ATP6V1D PHKG2 FGFR1 SUZ12 IFNGR2 XPA AKT2 BAX PTPN11 OXCT1 MIS12 BAD CDC20 WIPF2 AMDHD2 PSMB9 BLVRA FGF5 BTK WASF2 PPP2R5B GADD45A POLG2 GH1 BARD1 XAB2 POLA1 JUN UBE2J1 HSPA12B EFNB1 EPHB1 FCGR3A HEBP1 PSMD3 ITPR2 MYC ATP1B1 NPHS1 PHKA2 GNA11 PSMB5 PDGFRB PTPN6 ANAPC15 NRG4 CDK6 FOXO3 ORC1 ETS1 STAT5A CD80 VDAC1 TEC AXIN1 CD247 NCKAP1 FAS EPHB4 FYN HSPA13 TIPIN CXCR4 ERCC8 HSPA6 MPC2 HMOX1 PSMA8 BTC PDS5A WEE1 RAE1 KNTC1 ARHGEF7 CDC42 MCM7 PDGFB RAB36 ACOT9 BAIAP2 ORC4 SPRED2 RPS5 INCENP DIAPH1 EPHA2 PARP1 PSMD4 GABPB1 FGF3 GRB2 LAT CDK7 AKT3 EPRS1 CXCL2 KLHL9 MCM4 PTEN DNA2 RAD50 SAA1 PSMB3 CDC6 EPHA7 RPA3 NUP43 CYCS MALT1 PDHX MCM5 SYK CDT1 DUSP3 CHD1L IL5 GH2 LYN EIF4EBP1 VAV2 UFD1 ABI1 C5 CHAC1 EFNB3 PPARG FAH HSPA12A SPDL1 CREB1 BIRC2 GNAI1 PHKB STAT3 TIMM22 RBL1 PSMA7 POLK WAPL POLD1 IFNAR1 FBXO5 SLC35A1 NFKBIA FGF2 MAPKAPK3 GNB5 LIG3 FPR2 CDC25A PAK2 PSMD9 FGF9 PLCB3 MCM6 RPN1 PPP2R5A MMP2 CCNA2 PIP4K2C KDR FGF22 PSMD13 DNAJB1 RPS6KA1 CHMP6 GHR MAPK9 B4GAT1 CKS1B FKBP14 LRIG1 FGF10 TJP1 CUL1 ABL1 RAD52 SMAD3 MAD1L1 ZWILCH TXLNA SGO1 ZMYM2 HSPA1L EED MEMO1 CSNK1E HBEGF USP10 RPP38 BCR SPC24 EREG USP7 ALDOA RPS6 PPP2R5E ZNF830 MAPK7 NCAPD2 MKNK1 WRN SRC PSMC1 CDC16 ENOPH1 HYOU1 SPRTN TP53BP2 TOPBP1 SNAP29 RBX1 POLB CBLB GRK5 POLI PPP2R5C CDC37 LRRC41 GTSE1 CHEK2 ATRIP MYO18A PKMYT1 ORC5 ERCC1 INPP5K ORC3 PIP4K2A TRIO BIRC5 BCL2 PAK1 SCARB1 PSMB4 DVL3 PPP2R5D CBL SKA2 FGF4 MAPKAPK5 RELB NET1 STAG1 JAK3 UBA52 PFKM LIG1 BRIP1 PPP2R1B GNA15 DAXX RANBP2 COG2 RGS19 PRKCD EPHA6 ANAPC5 LPAR2 CD86 GORASP1 SQSTM1 HMGN1 ZBTB32 ERBB3 ITPR3 CUL3 SH2B2 NRG1 REV1 CEBPA PSMA6 CPSF6 BLM IL2RB SLC35A3 TRAPPC3 RHOA E2F2 RFC2 ATF6 PIK3R3 PSMD2 CUX1 TP53 MYBL2 PSMB8 TIMELESS PCBP4 ATM RFC3 UBE2C RND1 PSMD5 SDHB EFNA3 RASA1 GNPDA1 RPS27A TXK MRPL19 PSMD8 NOS3 SORBS3 DRAP1 PSMD11 MRE11 ADI1 APAF1 HMGA1 P4HA2 RCC2 TBXA2R SPTAN1 CDK5R1 RMI1 STAG2 SPTLC2 IFNG CUL4A ERBB4 PMAIP1 LCP2 NFKB2 FCGR1A E2F1 FGF16 CDKN2D GTF2H2 H2BC21 E2F3 BAG4 EPHB6 GPER1 STXBP1 COG4 IKBKE NEK9 PTPN1 PSMC5 CCNA1 EFNA1 RBL2 NUP107 DVL2 RAB27A CDKN2A ANAPC11 MATK NGF NUP37 PPP1CC UBE2E1 MMP1 ISY1 EXO1 SLC25A4 TP53BP1 COL4A1 NDC80 KAT6A IFNGR1 CPNE3 ATP2C1 GAB2 EPHB3 FEN1 ZNF385A CENPE PSIP1 MAD2L2 IGF1R NUDC ADRB2 RAD9A MDM4 PFKP USP1 IL1B CRK BAG3 FZR1 PSMD14 PDGFA XRCC2 CYFIP2 PIP5K1C MAP3K14 CDK4 HSPA1B HDAC6 ANAPC1 COPB2 PYGL FGF23 LSM6 DERA FOS IL5RA CHEK1 TRAPPC6A RAD51B FGF6 VAV1 MYL9 IL3RA POLD4 PLOD3 FGF8 NUF2 GRB10 SKA1 GTF2H5 TFDP2 POLR2I ERCC6L ARHGEF12 FGF18 TIAM1 IL2 REV3L CLSPN POLR1C STX1A PSMF1 MYO10 PLCG2 PAFAH1B1 SMC1A HMGA2 UTP14A PSMA5 TATDN2 NCAPG GOLGA2 HSPA4L KIF18A ERCC2 VPS72 TAOK1 CD40 KLB EPHA5 TLR4 VCP PCNA PSMB1 DNM1 PDGFRA PSMB10 SFN COPS7A USP43 GRAP2 EPHA3 EFNB2 PSMD10 HUS1 IGL TPM1 CDC25B PIK3C3 FKBP4 SMC4 CNDP2 SCO2 DNAJB6 MTF2 BRCA1 EFNA2 RELA SPP1 SPR PRIM1 GIT1 PIK3C2B FGFR4 KIT GOLIM4 BUB1B KIF2A SHC1 YKT6 NDEL1 MAD2L1 KAT5 GLI2 LPGAT1 PCLAF SNCA PSMD6 RGS18 CCNE1 NCAPH PSMC2 RAB30 HSPA1A PSMC6 XPO1 PSME4 PIK3CA EPHA10 CDKN2C MAP1LC3B IER3 PSME3 VPS28 LIN7B SOS1 PIP4K2B BNIP3L JAK2 POLE2 UBB TRIM24 EDN1 GTF2H4 SEH1L PRIM2 CD28 RRAGA RB1 ALAS1 RGS21 ANAPC2 DTL RAD9B FCGR2A CCNB2 ERCC3 IGFBP7 RFC1 BUB1 ORC6 ANAPC10 NBN CSNK2A2 CDC25C ANAPC16 NMT1 PPP2CA DSN1 CDC26 FGFR2 HIF1A NUP85 UBE2D1 EBF1 CEP43 SNAP25 NOSIP PIP5K1A CCNH GSTZ1 CDKN2B GRB7 PSMA3 KIRREL1 YES1 EPHA4 EXOSC4 CASP3 PPARD NOTCH1 FGFR1OP2 JAK1 RAB39A PTGES3 DDIT4 NUP160 CAPN1 CD40LG ERBB2 TFDP1 PSMB7 CD3G CENPF NUP98 PIK3R2 IQGAP1 TOP3A E2F5 NSL1 CNTRL DIAPH2 GTF2A2 DUSP4 CUL4B LCK GP6 MBTPS1 STAT1 SKP1

Column: 13048_2021_886_MOESM5_ESM.xlsx-TYKnu-Reactome_Ola-Gene
Caption: including tyrosine kinase signaling, mitochondrial translation, NF-κB signaling and lipid metabolism (Fig. 4 A,B: STable**3**)  Additional file 5: STable3. Network results for L1000 datasets
Genes (398): ANAPC10 CDC23 ANAPC16 MAMLD1 NBN HLA-DRA POLK CDKN2D POP4 SKP2 MYC CHAC1 CDC27 NUP88 POLD3 PDHX NEK6 EIF4G1 HSPA12B KPNA4 SMARCA4 PTPRK RMI1 DNAJB6 CDT1 VAV3 GRK2 CDK2 ANAPC5 MNAT1 EFNB2 LSM5 POLD1 PCLAF GNAI1 DDB2 ATG3 NFKBIA RPP38 PGM1 DUSP3 HSPA1B CDKN2A TP53BP1 RBBP8 ATM INPP5B GCK PIK3R3 PTK6 RPA2 CCNA2 NFKB2 KPNA1 MTF2 TOP2A RMI2 TFDP2 EFNA5 RGS18 TOP3A RGS21 MEF2C SLC35A1 CASP7 SLC37A4 TIMM17B PARP2 LIG3 CHP1 RAD18 FGFR2 PIK3R4 GTF2H1 ARHGEF12 GTF2H5 CLTB ITPKB PAFAH1B1 KITLG PFKP RFC3 TP63 LIG1 UBE2L6 SH2D2A PLCG2 CDKN1A GTF2H4 CDC25A UBE3C E2F1 GYG1 PHKB KLRD1 GNAS RPA1 CCNE2 EFNA3 WEE1 CCNE1 SYNJ1 GYG2 FRS2 CDK6 RFC4 TRAT1 NOTCH1 CEP57 PLCB4 ITPKC PRKCD CDKN2B CALM3 RBL2 DVL2 PARG IKBKE PCMT1 CTTN PDGFB TREM2 ARL2BP NUP133 CKS1B VDAC1 ANAPC1 CDC6 SUMO1 PTEN SLC35A3 EPHA3 RNMT BAX EED MAP1LC3B POLR2K NPHS1 RHOA TJP1 NEK7 KPNA2 CCNH AURKA ATF6 DDIT4 CXCL2 RBX1 ELAVL1 DDB1 CDK7 PIP4K2C PNKP PXN CDC16 ERCC5 POLR1C PAK6 HERC6 AGL CUL4A DNAJB1 P4HA2 SMC3 ERCC3 HEATR1 HSPA9 SRC DFFB CREB1 IPO8 LGMN EFNA1 SP100 PIP5K1A RELB VPS28 NUP93 FZR1 SNCA PIP4K2B ANAPC7 HSPA5 MRE11 CRKL HSPA4 STAT1 MAP3K3 BRIP1 SYK RAC1 PRKCE GNA15 POLB STXBP1 CNOT4 EFNA2 RFC5 DVL1 CHD1L KIT UBB RFC1 RAD50 TCTN1 HSPA13 PAK1 GAA HIKESHI NUP85 CUL1 SCARB1 WASF3 PIK3R1 CUL4B RGS19 FEN1 CD44 PDGFRB EXT1 EXO1 CDKN1B BRCA1 E2F5 ALDOA PIAS1 KPNB1 HSPA4L TP73 CIT MAP1LC3A RASA1 PTK2 GTF2E2 HSPA1L PSMD2 WRN TRIO PDGFRA LCP2 DUSP4 PTPN11 SAA1 ERCC2 KLHL9 LPAR2 ERCC4 HSPA2 MSRA STEAP3 EXOSC4 RFC2 SPTAN1 GNA11 GTF2H2 E2F3 DVL3 DNA2 MCOLN1 PHKA2 TFDP1 KPNA7 DUSP6 PDGFA NGF POLA1 ATP6V0B ZW10 FOXO3 HSPA14 PSME2 CNDP2 CSNK2A2 KPNA5 KLHL21 AXL ZFP36 KIRREL1 DLD UBE2C CCND3 PSIP1 NCK1 RPA3 APEX1 VAV1 ABL1 IL1B ATP6V1D E2F4 PRKACA COL1A1 COPS7A XPA CDC26 CCNA1 NR3C1 ANAPC15 HSPA1A PIP5K1B GNAI2 TP53BP2 GRB2 TLR4 CDK4 ANAPC4 PSMB10 HSPA12A ANAPC11 CYCS CBLB MAPK7 HSPA6 ALDOC HK1 SMARCD2 HMGA1 KPNA3 DPH2 ORC1 POLD2 CCND1 INPP5J PIP5K1C PHKA1 PIK3R2 CDKN2C PHKG2 UBA52 DSG2 KIF20A CBL ANAPC2 CHEK1 CASK XRCC1 POLD4 MTA1 USP43 EFNB1 CASP3 ALAS1 MAPKAPK5 PARP1 RGS2 RPS27A EPHB2 CFLAR PIK3CA DTL E2F2 UBC EFNA4 EFNB3 APAF1 MAT2A USP1 PSMB8 XPOT PYGL KIF14 PRKCQ SPRED2 INPP5A BLM PFKM ST3GAL5 MYL9 CHMP6 SQSTM1 RBL1 VEGFA ZMYM2 KTN1 FGFR4 FYN PFKL MYO10 UBE2D1 ITPKA FAS PIP4K2A GAS2 STAT5B KLRC2 GTF2H3 COG2 LYN SKP1 KDR CCND2 PLCG1 PCNA NUP62 TP53 SLC25A4 BNIP3L SESN1

Column: 13048_2021_886_MOESM5_ESM.xlsx-RMUGS_Reactome_Ola-Gene
Caption: including tyrosine kinase signaling, mitochondrial translation, NF-κB signaling and lipid metabolism (Fig. 4 A,B: STable**3**)  Additional file 5: STable3. Network results for L1000 datasets
Genes (587): MALT1 PML KNTC1 ATG3 RHEB CENPT KPNA4 RHOA MAPK7 CLASP2 CUL4A STAT5B ANAPC7 RANGAP1 IER3 CHN1 CEBPA NUDC HIKESHI POM121C CDK19 DLD PHAX H4C14 MAD1L1 P4HA2 NUP35 SKA2 ORC3 PSMC1 RPA1 PSIP1 EP300 STAT3 CCNB2 RRAGA MRPL12 NET1 SP1 E2F3 DAXX BIRC5 ANAPC2 TRIB3 CCAR2 SKA1 CDK2 EPHA1 EVL CENPO TAF4B BLVRA RPS5 NEK6 TP53 EPHA10 COG7 HSPA2 CCND1 PPP2R5E NUP153 POM121 CHMP6 GPC1 AKT1 ERCC5 CD40 MAX H4C5 PCNA SLC25A4 RALA NUP210 PSMA1 AHCTF1 EPHA4 RBBP8 PSMB1 EPHA3 NUP85 ISY1 DPH2 ARID5B H3C7 BANF1 XRCC1 CENPL TFDP1 SOS2 DIAPH2 PSMC3 CENPN ZW10 PLOD3 DHFR TP63 DUSP4 MAPK6 HSPA4 CRYBA4 XPOT GNAI1 AGO2 SPR PAK6 NUP37 MAD2L1 RFC1 H2AX NCAPH PRKCH PPP1CC PSMD9 BUB1 SQSTM1 YKT6 PSMA3 TFDP2 NUP133 CKAP5 FAH PAK4 PSMA4 NUP155 CNOT4 ABL1 CCNA1 NUP50 CEBPD NOS3 POLB PSMC4 CENPQ PPP2CA GH1 NUF2 ANAPC10 HDAC6 CENPP NUP58 CASP7 NCAPG CENPA PSMD8 H3C15 SERPINE1 ELAVL1 PSMD14 E2F2 MKNK1 TOP2A TAF3 PMF1 H4C6 POLR2I KAT6A POLD2 ZWILCH PSME4 LYN SPP1 NCAPD2 NOTCH1 NUP98 CLSPN HSPA1B GAS2 PIN1 ANAPC4 MRPS16 ITGB3BP ADRB2 PSME1 NMT1 H2BC21 AQR POLE2 KIF2A DNAJB6 FPGS SMARCA4 SMARCC1 PAFAH1B1 PPARG EPHA7 GSTZ1 HEATR1 TSC2 MCM8 CCNA2 WAPL DSN1 RBX1 SPRED2 ORC6 CDC23 HMGA1 AURKB ARHGEF2 CDC25A EPHA2 MDM2 HIF1A VAV3 CUL4B KIF18A FOXM1 APEX1 NUP107 CHMP4A PSMB7 CENPF RLN1 H3C4 CDKN2D CDC25C LIG3 ANAPC16 CSK RFC4 EXOSC4 CDC20 DDB1 CENPI GADD45A INCENP PIK3C2B CDC42 FEN1 EPHA5 CENPK AAAS PSMD1 NUP62 NUP54 NUP188 POLD4 KIF2C PPP2R5B PSMB8 PLK1 COL4A6 PSMB9 LPGAT1 SMC1A ANAPC15 HMOX1 LRP10 MYC MUC1 RAD18 CCND3 NUP214 PDHX CCNB1 H3C11 RPS27A RPA2 PSMC2 SLIT2 DRAP1 PSMF1 TIMM17B RFC2 KAT6B STAT1 USP7 ANAPC11 DEDD2 SRC PSMA8 UTP14A DDIT4 ERCC8 PSMD4 SPDL1 NEK7 GFPT1 STAG2 E2F4 SORBS3 PSMB11 RANBP2 B9D2 CDCA5 RFNG H3C14 MDM4 HSPB2 GZMB PSMA2 SOX2 USP43 TERF2IP ATP6V1D PSMB3 UBE2A PSMD5 CDC25B FAS PPP2CB GTF2E2 RPN1 H3-4 TCTN1 BAG3 EED GNAI2 RAE1 ST6GALNAC2 MPC2 FKBP4 PPP2R1B H4C3 H2BC12 ACD MEMO1 PSMB2 ERBB3 KDM3A CDC16 HSPA1L EBF1 E2F1 ORC5 CENPE MCM3 H4C12 HMG20B MAPKAPK5 LPAR2 H4C15 FOXO3 PSMD7 CDK7 SMAD3 NUP42 DTL CREBBP SPTAN1 TAF9B KLHL21 H3C2 H4C9 UBC BAX RAC2 TXLNA ATP6V0B NDEL1 SGO1 HSPA6 XAB2 CDK6 IGFBP7 ESPL1 KPNA5 KPNA1 CDK1 ERCC6L GNAS KIF2B MAPK3 MAP1LC3B CENPU BID PSMD13 TAF2 ORC1 CREB1 HSPA1A DNAJB1 PTK6 ACOT9 TMED10 MAT2A CENPH NEK9 HSPA9 H4C13 BUB1B ZNF830 HSPA12B TOPBP1 RAD52 POLD3 BRCA1 NSL1 HSPA4L PSMB4 CDKN2B TAF1L NDE1 H3C8 PLA2G4A SPC25 HSPA12A INPP4B LSM5 SACM1L MAP1LC3A ORC2 TBP ORC4 KPNA7 GH2 PSMC6 PSMD6 COPS7A H3C13 CRTAP SP100 H4C1 GML BCL2 RPA3 PPP2R5C CDK4 HSPB1 IKBKB TAF1 DIAPH1 APP ICMT ICAM3 MIS12 GTF2A2 NUP43 CSNK1E FOXO4 NUP160 PSMA6 PPIE TAF4 HSPA13 ST3GAL5 UBB EPHA6 CRK FBXO5 CASC3 CDKN2C UBA52 H3C10 PCLAF SMARCD2 LIG1 CDC27 MAPK1 RAD21 TPR WRN PDS5A RAD51C IPO8 KIF14 JUN SPC24 FGFR4 CASP10 HERC6 CENPM SLC35A1 SOCS2 NRIP1 KLF5 MYBL2 MTERF3 FDFT1 EPRS1 MAPRE1 HSPA8 H3C12 EIF4G1 KDM5A EGFR PMAIP1 H3C3 SEH1L STX4 CLASP1 KNL1 KEAP1 GHR EPHA8 COASY RPS19BP1 PSMA7 SYK UVSSA CAB39 PSMB10 STAG1 ZFP36 WASF3 DSG2 CLIP1 PPP2R5A CDC26 GMNN HSF1 PSME2 NUP88 PSMD12 PSMD11 XPO1 ADAM10 RFC5 MNAT1 H3C6 GDPD5 ERBB2 CDCA8 PDS5B SGO2 RALGDS WIPF2 ACLY PAFAH1B3 H3C1 SPTLC2 PRKACA TAOK1 PSMD10 PSMA5 SUZ12 SEC13 CDKN1B HSPA14 SUV39H1 ANAPC1 PRKAG2 H4C16 PSMD2 CENPC PSMD3 PPP2R5D SMC4 BNIP3L PSMC5 RBL1 PTK2 PSME3 RFC3 MAMLD1 KDM5B NDC80 PKMYT1 PSMB5 PIK3R4 BUB3 NUP205 E2F5 RCC2 HSPA5 POLK HMGN1 STAP2 CASP3 KPNA3 ITGB5 CSNK1A1 ANAPC5 H4C2 CDKN2A WEE1 RASA1 NDC1 DUSP6 FOS SFN H4C4 RPS6KA1 POLE H4C11 PPP2R1A DUSP3 PSMB6 SMC3 KPNA2 ZWINT CCNH JADE2 NUP93 H4C8 GTSE1 POLR2K

Column: 13048_2021_886_MOESM5_ESM.xlsx-COV644_Reactome_Ruca-Gene
Caption: including tyrosine kinase signaling, mitochondrial translation, NF-κB signaling and lipid metabolism (Fig. 4 A,B: STable**3**)  Additional file 5: STable3. Network results for L1000 datasets
Genes (991): TPR ATG9A TNFSF14 GHR RPA3 PAFAH1B1 COPS7A SHB ELOC ERCC8 FGF23 FZR1 MTERF3 RGS2 ACLY UBE2D1 PDHX ITGB5 RNMT STEAP3 PIK3R1 MCM2 TRIB3 PPP1R13B GPER1 DNA2 EFNB2 TIMM10B RMI1 ITPKC H3-4 CDKN2D PMAIP1 ERCC5 SYNJ1 RFC4 TXLNA PLOD3 MRPL19 USP7 H4C13 TRPC3 GP6 POLE2 HSPA14 PAK6 HSPA12B SYK INPP5B EGFR CSK NRAS H4C6 LRRC41 KIF2C ERCC6L WIPF2 NFATC3 MAPK3 STAT1 KDM5B CSF2 GTF2H5 PSMD12 LAT2 CDKN2C AKT2 DFFB NFKB1 PRKAG2 GTSE1 TIMM22 H2BC3 UBC JADE2 CDT1 FIG4 PARG SMC1A PIN1 GNB5 ATG3 SMARCA4 RAD51B NUP155 AHCTF1 SPR KNTC1 RAD51AP1 ZW10 REV1 BCL2 EBF1 NUP88 LCP2 SLC37A4 CUL1 CALM3 CDK7 DNAJB6 EZH2 PRIM1 APP HMGCS1 HRAS PCLAF CEP57 KDR AMER1 H2BC17 APEX1 PIP4K2A MAPK1 ALAS1 FGFR4 CHEK2 H4C1 PSMA8 CD247 DUSP4 BTC TOP2A CCNB2 GNAI2 CLTC PAK2 MMP2 RAD17 SOS1 SOX2 DIAPH1 USP1 TIMP2 PGM1 IGFBP3 CDC25A TLR4 CHAC1 ITPR2 PFKP EPHB3 JMJD6 CNOT4 SKA2 RPA4 H4C12 GH2 DSN1 ERLIN2 SUV39H1 H2AC4 NUP107 SKP2 GTF2H3 CEBPA CARM1 HDAC6 VAV3 BUB1 RGS18 PDS5A UBE2L6 DEDD2 FGF19 ITPKA EXO1 DSG2 CDK4 IFNAR1 RB1CC1 UBE3C TIMELESS ITK CCNA1 ADAM10 PSMF1 NEK9 FCGR2A H4C16 APC DDB1 CDKN2B VEGFA PIP5K1B PSMD10 UVSSA INPP4B CHEK1 HSPA13 CCNA2 CDH3 MCM4 PSMB7 RASA1 BECN1 CTSD PSMD14 PRKAA2 TP53BP1 LTB GABARAPL2 HMGA2 MDM2 MAP1LC3A CBL KDM5A XPO1 FOXO4 PPIE EPHA5 GAB1 RBL1 ZNF830 RHEB SCO2 NUP43 SPRED2 FAS CDC6 RNF146 HSPA8 BUB1B FPGS ARHGEF2 SCARB1 RPS6KA1 KIT ORC1 WEE1 EXOSC4 KIF20A TIPIN PIK3R4 ATF6 HMG20B TNFRSF21 TP53I3 INPP1 ANAPC5 RPA2 MYL9 PIK3CA SERPINE1 LPGAT1 RAC1 CDC26 SESN1 PHKB SKA1 TBP PSMA3 MAX GRK2 RALGDS CDK6 PSMD4 ANAPC1 RAD51D STX4 KCNK1 HUS1 LSM5 FCGR3A TRPC7 HEBP1 ERCC2 PML PSMA1 RALB VDAC1 POLA1 CLEC6A WAPL UTP14A EXT1 JAK2 H4C2 PPP2R5D PTPRK PARP1 SMAD3 BAG3 FGFR1OP2 PSMD7 ARID4B CHN1 TBXA2R IL3 TRPC6 H2AC20 ATG13 TNFRSF1B BBC3 CEP43 SGO2 PSMB8 EVL KITLG FRS2 RPA1 NUP58 SLC25A13 P4HA2 ALDOA TFDP1 DNMT1 HSPA6 CBLB KLB NUP210 CRK PSMD13 PCNA HSPA1L CKS1B YES1 CHUK WRN NBN EFNA1 FBXW11 NUP50 DDB2 H2BC11 PFKL MCOLN1 TICAM1 PSMD2 PRKAB2 BAX MYLK DTL PPP2R1A OCRL TXNRD1 MPC2 NDC80 AKT3 SPRED3 E2F4 FKBP14 TPM1 CLIP1 MBTPS1 ERCC6 CDKN1B TCEA1 RAE1 ANAPC2 AMDHD2 CREB1 CDK1 H3-3A GAA E2F5 ULK1 KAT6A FGF8 CDC45 CPNE3 NCK1 PHKG2 BIRC5 PIK3R3 FGF10 NFKBIB STAT3 H2AB1 PSMC3 GNA11 EED PDGFA PPP2CB FGF2 POLD3 TP53BP2 PXN CD3G SMC4 PSMD11 H2BC15 VAV1 NFKB2 ACOT9 TOPBP1 EIF5 CRTAP FZD7 SLC25A4 PSMB6 TIMM10 PRIM2 RPS6 PPARG ATP6V0B POLK TNFRSF12A PPP2CA ERCC1 RBBP4 COPB2 HMGA1 STAT5B DVL3 TFDP2 CDK5R1 ANAPC15 ANAPC7 FOXM1 PSMB3 TNFSF11 CSNK1A1 PTPN1 ATP1B1 H2BC12L H4C8 RNPS1 SEMA4D ARHGEF12 CXCR4 FGF6 ATG9B HSPD1 PSMB9 FGF17 NUP35 TIMM17B NCAPD2 FAH CDC20 EPHB6 CDC23 PSIP1 HSPA2 USP22 USP43 H2BC1 GNA15 ARHGAP1 TGFB3 H4C3 TXK PSMA7 FGF20 ORC4 EFNA4 CHD1L UFD1 RPN1 ELOVL6 PFKM CCND2 NOTCH1 HK1 PPP2R5B PTK2 INPP5J ATP6V1D H3C6 ETS1 PSMD9 NUP93 CPSF6 PAK1 ITGA2B CDCA8 CDC16 INTS3 NUP160 C5 GNAS PSMA5 H4C15 MRE11 RGS21 PSMA4 RELB SMARCD2 ERBB2 FGF4 PSMC6 EFNB1 MUC1 DVL2 H3C7 USP10 RAC2 H2BC21 GTF2H2 SPC24 ATR PSMC2 CUL4B EPHB2 E2F2 KLHL9 PCMT1 DBF4 AGL ANAPC4 PRKAB1 KRAS SACM1L FEN1 FGF3 HSBP1 CLASP2 INPP5D PPP2R1B RALA LIG1 PLCG1 CASP3 RBL2 SOS2 NSL1 ELAVL1 SUMO1 UBA52 ITPKB XRCC3 CCNB1 HIF1A RELA NR3C1 FCGR1A CLEC4E HMOX1 AQR SLC35A1 DNMT3A TNFSF12 XBP1 EPHA1 MAPKAPK5 TIAM1 CHD9 RUVBL1 RLN1 SLC35A3 H3C13 HBEGF EFNA3 SORBS3 TIMM9 PDGFB PPP2R5A PHKA2 ZWILCH H2BC13 MAP1LC3C GFPT1 EFNA5 CD28 CDKN1A CUL3 PSMB10 ARHGEF7 CEBPD GABARAP AXIN1 PHKA1 PAFAH1B3 MCM6 GADD45A ALDOC RAD18 C2CD5 RBX1 TNKS NUP98 BNIP3L PSME2 UBB ARPP19 TERT EPHA8 FGF7 EIF4G1 GML CDK2 FGF16 NUP214 CDC25B EFNA2 NCAPG NUP42 RFC2 KIF14 BRCA2 H3C15 ITPR3 POLB ILK CYCS LCK JAK3 FOS PYGL UBE2J1 AURKB PSMB1 H3C3 EPHA4 LSM6 RFC5 CLSPN GTF2H1 EPHB1 NCAPH PSMB2 PTK6 FGF5 BAG4 H2AC7 ARID5B TRIM24 FKBP4 TCTN1 TP63 MYBL2 MCM7 TESK1 GNAI1 RPS27A CASP8 H4C11 FGF22 ORC5 POLA2 DNAJB1 NUP205 PRKCQ IGF2R NUP153 LRRFIP1 BTK XRCC2 TOP3A CASC3 SPTAN1 UBE2A RFNG TAOK1 CD86 SFN PAICS EPHA2 H2AC14 MASTL H3C1 PTGS2 PSMB4 DHFR GRB10 MAT2A COL18A1 IL5 KLHL21 CHMP4A H2AX AKT1 POLE PARVA MAPKAPK3 CREBBP KL PIKFYVE RFC3 UBE2C VAV2 RCC2 BTRC NOC2L ITGB3 CHMP6 ATRIP GAB2 NCOA3 TJP1 GSTZ1 BID TEC IGL EPHA10 HSPH1 HDAC2 RAD50 EGF EFNB3 CTNND1 HSPA1B UBE3B NUP54 HSF1 ZWINT CD40 PSMD6 GRAP2 GALE DUSP3 SPDL1 SHC1 PLA2G4A MCM5 POM121C VAC14 CNDP2 ZMYM2 RPS19BP1 NUP188 ERBB3 FPR2 HSPA4 ERCC4 PRKCD COG7 MYC WASF3 H3C14 BLVRA APAF1 BUB3 GMNN PTPN11 H2AC19 H2AZ1 GNPDA1 MKNK1 REL PPP2R5E H2AC8 SMURF2 PDS5B POM121 CD40LG POLR2I BLM PDGFRA KDELR2 MDM4 XPA INPP5K CDC7 RMI2 H3C8 PALB2 HMGN1 HSPA4L SMC3 INCENP PSME1 SPP1 ANAPC16 RANGAP1 MCM8 SQSTM1 PSMB5 PDPK1 DVL1 PLCG2 DFFA PEX11A GTF2H4 ATM NUP85 TNKS2 ORC3 COG2 MAD1L1 RRP8 RB1 POLI PSMD8 HSPB2 RAD51 INPPL1 IL2 PDGFRB CENPE H3C10 NRG3 PPP2R5C EDEM1 CCND3 SNAP25 NDC1 PIP4K2C PTEN FGF1 PSME4 RAD9B FGF9 HYOU1 POLH SPRED1 PPP1CC ST6GALNAC2 AAAS IL2RA CDC25C PIK3C3 CENPF SPRTN H2BC5 CDKN2A E2F3 HSPA12A VCP RAD1 ISY1 H3C12 SRC E2F1 PSMA2 EPHA6 GYG2 RHOA NDEL1 PRKCE LAT EPRS1 EDN1 H4C14 NRG4 H4C9 MATK KDM3A PSMC1 PTK2B FGFR2 PKMYT1 PTPRC TP53 KPNA1 NUF2 ERCC3 TATDN2 PRKCH SKP1 CTSL PSMC5 MYO18A TNFRSF13C EPHA7 BARD1 RANBP2 INPP5A STAP2 ACD BCR DRAP1 GRB2 POLD4 FZD1 COL4A6 MMP1 HIKESHI CCND1 IER3 TP73 H2BC26 MAP1LC3B PIP5K1A H2BC14 H3C2 HSPB1 H2BC12 RAD9A ANAPC10 CUX1 LYN FHL2 SLC5A6 RHNO1 PSMD1 HEATR1 ITPR1 BAD RBBP8 FYN KAT5 SAA1 NUDC ATG101 POLD1 DAXX H2BC9 CCNE1 PIP5K1C ORC2 EREG BRCA1 TGFBR2 PSMC4 CD80 IKBKB SPC25 MALT1 HAT1 MNAT1 PPARD PSMA6 CUL4A FGF18 LIG3 H2AC6 MEMO1 PMF1 B4GAT1 IL1B ICMT MRPL12 LRIG1 RRAGA MTF2 FDFT1 GRB7 IL5RA CCNE2 FGFR3 FGFR1 ICAM3 NET1 HSPA1A ORC6 NUP62 PSMD3 MAP3K14 RGS19 XAB2 BIRC2 NUP37 H4C4 VPS72 PSMB11 EP300 IL3RA H3C4 PSMD5 POLR1C STXBP1 COL4A2 GYG1 PRPF4 PIP4K2B NPLOC4 DLD EPHB4 MAD2L1 PRKAA1 CCNH FBXO5 H2AC18 MCM3 H4C5 KEAP1 SUZ12 BCL2L1 MIS12 PARP2 BRIP1 PSME3 ELOB PIK3C2B GSK3B H3C11 GH1 RFC1 ZBTB32 PRKACA NFKBIE POLD2 NCK2 XRCC1 CDCA5 SGO1 EPHA3 IL2RB CRYBA4 RAD51C SEH1L ANAPC11 GABARAPL1 CDC27 CCAR2 NUP133 ISG15 H3-3B TNFRSF11A SNCA

Column: 13048_2021_886_MOESM5_ESM.xlsx-TYKnu_Reactome_Ruca-Gene
Caption: including tyrosine kinase signaling, mitochondrial translation, NF-κB signaling and lipid metabolism (Fig. 4 A,B: STable**3**)  Additional file 5: STable3. Network results for L1000 datasets
Genes (470): CDC27 PSME4 NCAPG MCM5 ANAPC1 UBE2A BNIP3L PSMC1 CKS1B TRIM25 PSMB4 NUP54 PSMB3 PKMYT1 PLA2G4A CDK12 PPP2CA SNAP25 PSMC4 RFC3 NCAPH UVSSA POLD3 MMP7 XRCC2 NSL1 PPP2R5B PIK3R3 DNAJB1 EXO1 RAD51B GTF2H1 NCAPD2 TP53 PSME2 CREB1 RAD21 HSPA1L PPIE DNA2 ANAPC4 POLD1 SPC25 CASP7 EIF5 KAT5 CDK19 FEN1 NBN PSMA1 ERCC5 PCNA CDKN1B NUP155 HSPA9 RPS27A PSMD1 TOPBP1 MYL9 TAF3 PALB2 PFKL PPP1CC H2BC12 NUP133 TAF9B PARVA XRCC3 TOP2A GTF2H2 POLA1 PSMF1 PSMB8 ELAVL1 NUP50 MCM8 HUS1 XAB2 RHNO1 ANAPC15 RAD51 PTGS2 ERCC6 XBP1 PSMA4 PXN KIF14 NUP42 PSMD10 CDCA5 SKA2 SQSTM1 RPS6 CYP4F12 NELFE NDC80 ATR PSMC3 MCM6 PSMD8 ZNF830 PHKB POLR2K RAE1 MMP16 SEH1L ANAPC11 KDELR2 RHEB POM121 PSMA8 NDEL1 RFC5 MCM3 HSP90AB1 E2F1 AKT3 PSMB5 ABL1 PSIP1 USP7 HMGA1 TATDN2 RAD9B PSMB9 PSMA2 WRN RFNG SGO1 CDC6 HSPD1 POLR2I SUPT5H CLASP2 UBE2L6 ARPP19 PSMB2 PDS5A GSK3B CLSPN RAD51C POLH POLE NDC1 MCM2 PSMC6 ATRIP RMI2 CDC23 ISY1 CEBPA FPGS RBBP8 CDC20 SUZ12 ERCC3 MRE11 RFC1 PCLAF PSMA3 BLM NUP37 PSMD2 AQR TCEA1 ANAPC7 BAD FZR1 HSPA4 FOXO4 PTPRK RFC4 NUDC EXOSC4 CCND2 FDFT1 AKT1 PHKA1 NUP85 RPA1 KLHL21 E2F3 CD44 POLK PNKP HMGCS1 CAVIN1 RRN3 RAD51D MTHFD2 ERCC8 NUP93 CDC45 STXBP1 PSMD4 CENPF NUP107 PSMC5 REV1 POLD4 CUL4B GNPDA1 PSMA6 PSMD11 CCP110 POM121C BRCA1 PSMD12 PSMB6 EP300 SPC24 SMC4 POLA2 CHMP4A SUPT16H ZW10 CABLES1 CDK6 NUP43 PDS5B NUP58 ORC4 PMF1 PIK3CA RBX1 NUP210 ACOT9 CDC25A DTL ATP1B1 BTRC SKA1 NOTCH1 RFC2 JUN NUP160 GTSE1 ALAS1 NELFB RAD17 ERCC4 PRKCD RMI1 PSMD13 PSME3 LIG3 PPP2R5E ZWILCH NUP35 RPA2 CUL7 TAF2 ADI1 BUB3 POLR1C PARP1 DAG1 BUB1B AXIN1 CREBBP TFDP1 CCND3 PRIM2 SLC5A6 XPO1 BARD1 SKP1 PPP2CB RPP38 SUPT4H1 RAD50 TRIB3 CHEK1 RPA3 COG2 BRCA2 CDC26 RANBP2 FAS MTFMT HMG20B PSMB11 ICOS AURKB TPR CSK PSMD14 STAG1 POLE2 RPA4 MYLK ZWINT UBB NUP214 CHD9 PSMD6 WASF3 MMP14 RXRA ELOA FKBP4 NELFA CCNA1 RAD1 MIS12 NUP88 PIP4K2B UBC FOXO3 CLIP1 AMER1 RNGTT CCNB1 CCNE2 SNCA APP PSME1 PPP2R5C TIPIN ERCC2 SKP2 ENOPH1 PSMB10 SGO2 TIMELESS ATM UBE2C WAPL NUP62 CHEK2 GTF2H4 TAOK1 KNTC1 DBF4 POLD2 TFDP2 HIKESHI CDT1 DAXX NELFCD PSMD9 HES1 PSMD7 PARP2 PDGFA SLC35A3 RANGAP1 WEE1 RNMT LAMA3 ERCC6L LIG1 PSMC2 BRIP1 HSPA1B MCM4 ELOB ORC6 MAD2L1 SMC3 CUL4A AAAS RAD9A PPP2R1B CIT RAD18 MNAT1 CDC7 RPN1 PPP2R5A CTDP1 CDK7 FBXO5 CDKN1A MDC1 ORC5 SPP1 CCNH PSMB7 BIRC5 ORC2 BAX PPP2R5D DDB1 ANAPC5 MMP2 UBA52 TAF4 POLI ANAPC16 TIMM17B TAF1L ERCC1 CDC16 TIMP2 COL1A1 RCC2 CDC25B CHD1L PSMA7 ORC1 INCENP TOP3A MASTL KIF2C PRIM1 RAD52 TXNRD1 GMNN EZH2 CDCA8 PSMD5 DLD MAPK9 HELZ2 NUP153 XRCC1 CRTAP MBOAT7 NUP205 HMGN1 USP43 RAD51AP1 AKT2 E2F2 TERF2IP XPA SSRP1 CDK2 PSMD3 GTF2H5 TAF1 MPC2 SFN ANAPC2 CASC3 TBP NUP188 CDK1 STAG2 DSN1 CCNA2 ILK NUF2 PTK2 CCNB2 DDB2 SPDL1 AHCTF1 ANAPC10 EGF NEK9 NUP98 APEX1 ORC3 EXT1 MAD1L1 CCNE1 GTF2H3 MCM7 PSMA5 SPR CASP10 BECN1 CUL1 PSMB1 BUB1 ELOC TAF4B SMC1A

Column: 13048_2021_886_MOESM5_ESM.xlsx-RUMGS_Reactome_Ruca-Gene
Caption: including tyrosine kinase signaling, mitochondrial translation, NF-κB signaling and lipid metabolism (Fig. 4 A,B: STable**3**)  Additional file 5: STable3. Network results for L1000 datasets
Genes (493): HSPB1 UBB ORC5 POLB SPRTN DNA2 PKMYT1 PSMB6 LIMS1 PSMB3 PTPN6 MSH6 MCM6 SLIT2 POLD3 BTRC H2BC21 CDC25A RPS27A DLD CDC6 ERCC5 CD47 MCM4 GLI2 RELB HUS1 H4C8 FEN1 PSMD1 ABL1 H4C9 CEP57 CASP8 TIMELESS TP53BP1 PRKCQ SMARCC1 HSPB2 EFNA1 XRCC1 LYN MNAT1 UFD1 STAT5B CLSPN DUSP6 H4C3 XRCC3 GP6 RMI2 POLD4 SPR H3C15 FAH PSMA1 HEBP1 GTF2H2 PSMD5 DNMT1 RRP8 APEX1 USP43 ERCC4 IGF2R DFFA MRE11 GNA15 PSMA7 HSPA6 CCNE1 IKBKE CASK MYBL2 RGS18 RBX1 EXOSC4 SQSTM1 MAP2K5 NCK2 RMI1 SKP1 ABLIM2 PSMD9 GAA PPP4C IL1B TNKS2 BRIP1 PTPRK DNM1 ORC3 EFNA5 TCEA1 PDS5A TERF2IP TIAM1 RFC5 CUL4B GTSE1 SMC3 NUP93 MCM10 PIK3CA GYG2 EPHA10 H3C2 HIKESHI ANAPC15 TOPBP1 PSMB10 HSPA8 UTP14A RBBP8 MCM2 XPA H4C11 ANAPC16 NFKBIA SPOPL NCOA3 PSMB8 H3C13 CEBPA MCM5 WEE1 PPP4R2 HSPA1B EED EPHB1 RHEB H3C6 RSU1 MYC RFC3 PSMB7 GIT1 CDK7 GHR PSMA2 ISY1 PTK2B MDM2 WIPF2 GTF2H5 ERCC2 H3C8 HLA-DRA H4C4 H3C10 ORC6 UVSSA BAX CRK AKT1S1 SMARCA4 AXIN1 COL4A2 SOS2 ARPP19 FBXW11 RAD9A SHB NPHS1 PSMD11 DFFB PSMA6 GTF2H3 MKNK1 HMG20B PPP2R1B AGL RHNO1 LIG3 PSMD10 CRTAP CCNA1 NFKBIE PSMB2 RAD9B RAD1 TRIM25 PSMA5 CTTN TGFBR2 RFC4 PGM1 RGS19 PPP2CB EPHB3 NPLOC4 NUDT14 KIRREL1 DNAJB6 PSME1 EPHA2 DUSP3 TOP3A ARHGEF12 PSME3 ATRIP H4C2 POLD2 EIF4EBP1 POLK RGS3 EPHA6 FAS IKBKB DNAJB1 ERCC8 ERCC3 TPM1 PIK3R3 EXO1 PSMC3 RNPS1 POP4 KLHL21 UBE3C PDGFA ERCC6 EP300 AQR RND1 PCLAF CHMP6 CUL4A EIF5 IKBKG GYG1 CFLAR VDAC1 ZFP36 PSMD12 CASP3 H4C15 EFNB1 GALE GSTZ1 CUL1 CASC3 EPHB2 MAPK7 EZH2 AKT1 RFC2 MAMLD1 PSMC2 SORBS3 SLC25A4 CHD1L JADE2 H3C12 PSMD14 SRC FOS SIRPA DTL PAN2 BARD1 PCM1 PLCB3 H3C11 WRN RLN1 KDM5A ERCC1 NCAPD2 MCM7 DDB2 PSMD7 H3C7 H4C1 PSMD4 KIT CLTB HEATR1 POLA2 GADD45A H4C5 SPOP H3C3 ABLIM3 FKBP4 PARP1 FZR1 PSMD3 PSMA4 MRPL19 SLC37A4 PSMC4 KAT6A EFNA2 ILK ZNF830 TLR4 UBE2A EPHA1 RPA4 MPC2 ALDOA DDB1 EPHB4 CHN1 OXCT1 EPHA8 PFKL RAD17 PSMC6 PAK1 PCNA LSM5 ORC1 HMGN1 CHMP4A KDM3A RPN1 RPA1 CHEK1 ZMYM2 RELA MPC1 SNCA DVL3 POLE CHUK PSMD2 RPA3 NGEF STAT5A PRIM1 CCNE2 XAB2 PSMF1 ERBB3 ARID5B TIMM22 H4C16 PSME2 H4C6 COL4A1 DBF4 EBF1 RAD51D PPARG GRB7 BRCA1 GTF2H4 SFN H4C14 DUSP4 ATP6V1D PSMD13 EFNA3 RIPK3 EPHB6 ORC2 PSMD8 PSMC1 NFKB2 PSIP1 H3C4 PSMA3 E2F1 EFNB2 ARHGEF7 EFNA4 PALB2 PSMB1 RGS2 POLA1 EPHA3 USP22 TBP CTSD RAD50 SDHB PRIM2 HMGCL CDC20 TIPIN RNF146 EIF4G1 PECAM1 RAC2 TNKS SPP1 RFC1 RAD52 PSMD6 MTA1 ARID4B CRYBA4 EPHA7 H3C14 ROBO1 GTF2A2 PPIE TNFRSF21 KAT5 NFKB1 HSPA1A RAD51C MCM3 UNC5C DAXX DVL1 EPHA5 USP10 REL TFDP1 STAT3 CDC25C RAD51B HERC6 PAK6 MCM8 RGS21 DVL2 HSPH1 UBA52 CDK1 MPIG6B PARP2 LIG1 FOXM1 MRPS16 GNAS GNAI2 HSPA1L BDH1 CSNK1E PSMB5 CDC42 COPS7A RPP38 CDC7 DEDD2 ORC4 USP7 GJA1 MAX NFKBIB GNA11 CCNA2 ARHGEF25 EFNB3 H3C1 CDC45 H4C13 STAT1 TP53 PLOD3 HDAC2 RPS19BP1 POLE2 PSMC5 PSMB9 UBC RAD51AP1 RAD18 RAD51 NBN ABLIM1 CCNH CKS1B FYN ATR HSF1 TRIO POLD1 RRAGA PSMB4 XRCC2 RPA2 HAT1 NUP62 UBE3B BLM EPHA4 PTK2 SH2B2 PDHX GTF2H1 CDK2 SERPINH1 COL4A6 VPS72 MASTL ATM H4C12 GML

Column: 13048_2021_886_MOESM4_ESM.xlsx-Sheet1-Gene
Caption: Our data-driven protein network analysis revealed **2**  Additional file 4: STable2. PARP1i-mediated network modules
Genes (116): RPL34 RPL23A ANO10 ASRGL1 SSR1 CDC27 POMGNT1 RAF1 LDLR SLC4A2 MYH14 SH3KBP1 GNAS LMNB1 ATP1B1 KMT2C CHMP2B MRPL32 FBLN1 CALD1 MRGBP CREBBP XRCC1 UBE2S POM121C APOA1 H4C16 NEDD1 GOLGA4 RPL29 NMRAL1 RING1 AGO1 HSPA5 RBCK1 FABP1 PRKAR2B TRPC4AP SRPRA RB1 RSF1 FN1 ITGA3 IFT25 IFT172 SEC11A KIF15 MBD3 TERF2 STX17 PPP1R12B VTA1 UBR2 PRKACB TRAPPC5 MPHOSPH6 KIF1B APOC3 COG5 PDIA3 PLTP CHMP6 REST MFAP1 BRD8 H2AX NDE1 LAMB1 NUP43 GOLGB1 MCFD2 H1-2 RPL10 POLR2D TFRC SDC4 STAM2 SLC38A2 MRPL40 ERCC5 RBFOX2 SUGP1 CTNNB1 PARP1 TPD52L1 FUS SP1 NELFCD CTPS2 ELL SEC22B CEP41 UBE2L6 LAMC1 RPE RPS6 A2M RBMX TRAPPC2L RPIA RNF31 ATP2B1 CUX1 SNRNP27 ARFGAP3 UAP1 FBXO44 SF3B4 TUBB4A ARL2BP ELP3 ATP6V1G1 TXNL4A CEBPB INTS7 MED11

Column: 13048_2021_886_MOESM3_ESM.xlsx-significantly_changed_proteins-Gene
Caption: PARP**1**  Additional file 3: STable1. PARP1i-mediated proteomic signature
Genes (92): SARM1 STK10 CDC27 FBN2 AKAP12 TNC MED11 ATXN2 BRD9 PTBP2 NELFCD CTNNB1 SDF2 ASF1B SCFD2 IFT25 GOLGA4 CTSB ITIH1 SH3KBP1 FAH PCDH7 HSPA5 RING1 MTM1 STK39 PLS1 ARL8B NUCB1 MYH14 RICTOR C9 CPEB4 MCFD2 ANO10 DNAH8 PPIL2 EIF2D DENND10 FBXO7 UBE2S VPS35L XRCC1 FECH APIP IGLL5 TTI2 RB1 PROSER2 DUSP16 WIPI1 VPS50 FILIP1 CTPS2 UNK APP TADA3 ENDOD1 RAI1 RBMX ZMIZ1 RAB27A HEXIM1 MOB2 ARFGAP3 CHML LAMB1 APOA1 SASH1 AGPAT3 ITIH3 TTPAL FLAD1 IGSF8 NIP7 BCL10 CEBPB RBBP9 EIF5A2 MKRN2 SP1 RBP4 MEAK7 CGN SNRNP27 SIAE CKS1B STON2 FMOD CLEC16A BCLAF1 CP
